Source: Rummagene, which extracts columns of genes from supplementary tables. Genes are given as human symbols even where the study used another organism, and not in the table's order.

Genes (8): C12orf57, C2, C3, C4A, C5, C6, C7, C9
Column: materials-12-00864.nxml--Condition
Caption: were evaluated independently for aluminum 2024-T3/ABS hybrid joints (Table 6) and ABS BM FDM (**Table 7**)  ANOVA results for ULSF for ABS BM FDMPTRTDSACNC

Paper: PMC6471680
